Source: Rummagene, which extracts columns of genes from supplementary tables. Genes are given as human symbols even where the study used another organism, and not in the table's order.

Genes (1740): A2M A2ML1 AADACL2 ABHD15 ABI3BP ABO ACAN ACE ACE2 ACP3 ACP7 ACR ACRBP ACRV1 ADA2 ADAM12 ADAM23 ADAM28 ADAM9 ADAMDEC1 ADAMTS1 ADAMTS10 ADAMTS12 ADAMTS13 ADAMTS14 ADAMTS15 ADAMTS16 ADAMTS17 ADAMTS18 ADAMTS19 ADAMTS2 ADAMTS20 ADAMTS3 ADAMTS4 ADAMTS5 ADAMTS6 ADAMTS7 ADAMTS8 ADAMTS9 ADAMTSL1 ADAMTSL2 ADAMTSL3 ADAMTSL4 ADAMTSL5 ADCK1 ADCYAP1 ADGRB1 ADGRE3 ADGRE5 ADGRF1 ADGRG1 ADIPOQ ADM ADM2 ADM5 AEBP1 AFM AFP AGER AGGF1 AGRN AGRP AGT AHSG AIMP1 AKR1B10 ALB ALCAM ALKAL1 ALKAL2 AMBN AMBP AMELX AMELY AMH AMN AMTN AMY1A AMY1B AMY1C AMY2A AMY2B ANG ANGPT1 ANGPT2 ANGPT4 ANGPTL1 ANGPTL2 ANGPTL3 ANGPTL4 ANGPTL5 ANGPTL6 ANGPTL7 ANGPTL8 ANKDD1A ANOS1 ANXA1 ANXA2 AOAH AOC1 AOC3 APCS APELA APLN APOA1 APOA2 APOA4 APOA5 APOB APOC1 APOC2 APOC3 APOC4 APOD APOE APOF APOH APOL1 APOL4 APOM APOO APP ARSF ARSI ARSJ ARSK ART4 ART5 ARTN ASGR1 ASIP ASPN ATRN AVP AZGP1 AZU1 B2M B3GAT1 BCAN BCHE BDNF BGLAP BGN BLTP2 BMP1 BMP10 BMP15 BMP2 BMP3 BMP4 BMP5 BMP6 BMP7 BMP8A BMP8B BMPER BPI BPIFA1 BPIFA2 BPIFA3 BPIFB1 BPIFB2 BPIFB3 BPIFB4 BPIFB6 BPIFC BRINP2 BRINP3 BSPH1 BTBD17 BTC BTD C10orf95 C14orf93 C15orf61 C16orf89 C17orf67 C18orf54 C1QA C1QB C1QBP C1QC C1QL1 C1QL2 C1QL3 C1QL4 C1QTNF1 C1QTNF12 C1QTNF2 C1QTNF3 C1QTNF4 C1QTNF5 C1QTNF6 C1QTNF7 C1QTNF8 C1QTNF9 C1QTNF9B C1RL C1S C1orf54 C1orf56 C2 C22orf15 C2orf66 C2orf69 C3 C4A C4B C4BPA C4BPB C5 C5orf46 C6 C6orf120 C6orf15 C6orf58 C7 C8A C8B C8G C9 CA10 CA11 CA6 CALCA CALCB CAMP CARTPT CATSPERG CBLIF CBLN1 CBLN2 CBLN3 CBLN4 CCBE1 CCDC126 CCDC134 CCDC3 CCDC70 CCDC80 CCER2 CCK CCL1 CCL11 CCL13 CCL14 CCL15 CCL16 CCL17 CCL18 CCL19 CCL2 CCL20 CCL21 CCL22 CCL23 CCL24 CCL25 CCL26 CCL27 CCL28 CCL3 CCL3L3 CCL4 CCL4L2 CCL5 CCL7 CCL8 CCN1 CCN2 CCN3 CCN4 CCN5 CCN6 CD14 CD160 CD163 CD40 CD40LG CD44 CD55 CD5L CD6 CDCP2 CDNF CDSN CEACAM16 CEL CELA1 CELA2A CELA2B CELA3A CELA3B CEMIP CER1 CES4A CES5A CETP CFB CFC1 CFC1B CFD CFH CFHR1 CFHR2 CFHR3 CFHR4 CFHR5 CFI CFP CGA CGB1 CGB2 CGB3 CGB5 CGB7 CGB8 CGREF1 CHAD CHADL CHI3L1 CHI3L2 CHIT1 CHL1 CHRD CHRDL1 CHRDL2 CHSY1 CILP CILP2 CKLF CLCA1 CLCF1 CLEC11A CLEC18A CLEC18B CLEC18C CLEC19A CLEC3A CLEC3B CLPS CLPSL1 CLPSL2 CLU CLUL1 CMA1 CNBD1 CNDP1 CNMD CNTN2 COCH COL10A1 COL11A1 COL11A2 COL12A1 COL14A1 COL15A1 COL16A1 COL17A1 COL18A1 COL19A1 COL1A1 COL1A2 COL20A1 COL21A1 COL22A1 COL24A1 COL26A1 COL27A1 COL28A1 COL2A1 COL3A1 COL4A1 COL4A2 COL4A3 COL4A4 COL4A5 COL4A6 COL5A1 COL5A2 COL5A3 COL6A1 COL6A2 COL6A3 COL6A5 COL6A6 COL7A1 COL8A1 COL8A2 COL9A1 COL9A2 COL9A3 COLEC10 COLEC11 COLQ COMP COPA CORT CP CPA1 CPA2 CPA3 CPA4 CPA5 CPA6 CPAMD8 CPB1 CPB2 CPN1 CPN2 CPQ CPXM1 CPXM2 CPZ CR1L CRB1 CREG1 CREG2 CRH CRHBP CRHR2 CRIPTO CRISP1 CRISP2 CRISP3 CRISPLD1 CRISPLD2 CRLF1 CRP CRTAC1 CRTAP CSF1 CSF2 CSF2RA CSF3 CSH1 CSH2 CSHL1 CSN1S1 CSN2 CSN3 CST1 CST11 CST2 CST3 CST4 CST5 CST6 CST7 CST8 CST9 CST9L CSTL1 CT55 CTF1 CTHRC1 CTRB1 CTRB2 CTRC CTRL CTSB CTSD CUTA CX3CL1 CXADR CXCL1 CXCL10 CXCL11 CXCL12 CXCL13 CXCL14 CXCL16 CXCL17 CXCL2 CXCL3 CXCL5 CXCL6 CXCL8 CXCL9 CYB5D2 CYTL1 DAND5 DCD DCN DEFA1 DEFA1B DEFA3 DEFA4 DEFA5 DEFA6 DEFB1 DEFB103A DEFB103B DEFB104A DEFB104B DEFB105A DEFB105B DEFB106A DEFB106B DEFB107A DEFB107B DEFB108B DEFB110 DEFB113 DEFB114 DEFB115 DEFB116 DEFB118 DEFB119 DEFB121 DEFB123 DEFB124 DEFB125 DEFB126 DEFB127 DEFB128 DEFB129 DEFB130A DEFB130B DEFB131A DEFB131B DEFB132 DEFB134 DEFB135 DEFB136 DEFB4A DEFB4B DHH DHRS11 DHRS13 DHRS4L2 DHRS7C DHRSX DIPK2A DIPK2B DKK1 DKK2 DKK3 DKK4 DKKL1 DMBT1 DMKN DMP1 DNASE1 DNASE1L2 DNASE1L3 DPP4 DPP7 DPT DRAXIN DSPP EBI3 ECM1 ECM2 ECRG4 EDA EDDM13 EDDM3A EDDM3B EDIL3 EDN1 EDN2 EDN3 EFEMP1 EFEMP2 EFNA1 EFNA4 EGFL6 EGFL7 EGFL8 EGFLAM EGFR ELANE ELN ELSPBP1 EMC10 EMID1 EMILIN1 EMILIN2 EMILIN3 ENAM ENDOD1 ENDOU ENHO ENPP1 ENPP2 ENPP3 ENTPD5 ENTPD6 EPCIP EPDR1 EPGN EPO EPPIN EPPIN-WFDC6 EPYC EQTN ERAP1 ERAP2 ERBB3 EREG ERFE ERVH48-1 ERVMER34-1 ESM1 EYS F10 F11 F12 F13A1 F13B F2 F3 F5 F7 F8 F9 FAM177A1 FAM180A FAM180B FAM20A FAM20C FAM24A FAM3A FAM3B FAM3C FAM3D FAP FAS FASLG FBLN1 FBLN2 FBLN5 FBLN7 FBN1 FBN2 FBN3 FCER2 FCGBP FCGR3A FCGR3B FCMR FCN1 FCN2 FCN3 FCRL5 FDCSP FETUB FGA FGB FGF1 FGF10 FGF16 FGF17 FGF18 FGF19 FGF2 FGF20 FGF21 FGF22 FGF23 FGF3 FGF4 FGF5 FGF6 FGF7 FGF8 FGF9 FGFBP1 FGFBP2 FGFBP3 FGFR2 FGFR3 FGG FGL1 FGL2 FKRP FLT1 FLT3LG FLT4 FMOD FN1 FNDC1 FNDC7 FOLR1 FOLR2 FOLR3 FREM1 FREM3 FREY1 FRZB FSHB FST FSTL1 FSTL3 FSTL4 FSTL5 FTCDNL1 FUCA2 FUT6 GAL GALP GAS6 GASK1A GAST GATD1 GC GCG GDF1 GDF10 GDF11 GDF15 GDF2 GDF3 GDF5 GDF6 GDF7 GDF9 GDNF GFER GFOD1 GFOD2 GH1 GH2 GHR GHRH GHRL GIP GKN1 GKN2 GLB1L GLB1L2 GLDN GLIPR1L1 GLT1D1 GLTPD2 GNLY GNRH1 GNRH2 GP2 GPHA2 GPHB5 GPI GPLD1 GPR15LG GPX3 GPX5 GPX6 GPX7 GREM1 GREM2 GRN GRP GSN GUCA2A GUCA2B GZMA GZMB GZMH GZMK GZMM HABP2 HAMP HAPLN1 HAPLN2 HAPLN3 HAPLN4 HBEGF HCRT HDGF HGF HGFAC HHIP HHIPL1 HHIPL2 HHLA1 HLA-E HLA-G HMCN1 HMCN2 HMGB1 HMGB2 HMSD HP HPR HPSE HPSE2 HPX HRG HSD11B1L HSPG2 HTN1 HTN3 HTRA1 HTRA3 HTRA4 HYAL1 HYAL3 IAPP IBSP IDE IFI35 IFNA1 IFNA10 IFNA13 IFNA14 IFNA16 IFNA17 IFNA2 IFNA21 IFNA4 IFNA5 IFNA6 IFNA7 IFNA8 IFNAR2 IFNB1 IFNE IFNG IFNK IFNL1 IFNL2 IFNL3 IFNW1 IGF1 IGF2 IGFALS IGFBP1 IGFBP2 IGFBP3 IGFBP4 IGFBP5 IGFBP6 IGFBP7 IGFBPL1 IGFL1 IGFL2 IGFL3 IGFL4 IGIP IGLL1 IGLL5 IGLON5 IGSF10 IHH IL10 IL11 IL11RA IL12A IL12B IL13 IL15 IL15RA IL16 IL17A IL17B IL17C IL17D IL17F IL17RA IL18 IL18BP IL19 IL1A IL1B IL1R1 IL1R2 IL1RAP IL1RN IL2 IL20 IL21 IL22 IL22RA2 IL23A IL24 IL25 IL26 IL27 IL3 IL31 IL32 IL33 IL33R IL34 IL36A IL36B IL36G IL36RN IL37 IL38 IL4 IL40 IL4I1 IL4R IL5 IL6 IL6R IL6ST IL7 IL9 IMPG1 IMPG2 INHA INHBA INHBB INHBC INHBE INS INS-IGF2 INSL3 INSL4 INSL5 INSL6 ISG15 ISLR ISM1 ISM2 ITGBL1 ITIH1 ITIH2 ITIH3 ITIH4 ITIH5 ITIH6 ITLN1 ITLN2 ITM2B IZUMO4 JAM3 JCHAIN KAZALD1 KCP KERA KIAA0319 KISS1 KL KLK1 KLK10 KLK11 KLK12 KLK13 KLK14 KLK15 KLK2 KLK3 KLK4 KLK5 KLK6 KLK7 KLK8 KLK9 KLKB1 KNG1 KRT10 KRTDAP LACRT LAD1 LAIR2 LALBA LAMA1 LAMA2 LAMA3 LAMA4 LAMA5 LAMB1 LAMB2 LAMB3 LAMB4 LAMC1 LAMC2 LAMC3 LBP LCAT LCN1 LCN10 LCN12 LCN15 LCN2 LCN6 LCN8 LCN9 LDLRAD2 LEAP2 LECT2 LEFTY1 LEFTY2 LEP LGALS1 LGALS3 LGALS3BP LGALS9 LGI1 LGI2 LGI3 LGI4 LHB LIF LILRA2 LILRA5 LIPC LIPF LIPG LIPH LIPI LIPK LIPM LIPN LOC102723407 LOC102724971 LOX LOXL1 LOXL2 LOXL3 LOXL4 LPA LPL LPO LRCOL1 LRG1 LRP8 LRRC17 LTA LTBP1 LTBP2 LTBP3 LTBP4 LTF LUM LUZP2 LY6G5B LY6G5C LY6K LY86 LY96 LYG1 LYG2 LYPD6 LYPD8 LYZ LYZL1 LYZL2 LYZL4 LYZL6 MAMDC2 MAN2B2 MANF MAPT MASP1 MASP2 MATN1 MATN2 MATN3 MATN4 MBL2 MDK MEGF6 MEP1B MEPE MET METRN METRNL METTL24 MFAP2 MFAP4 MFAP5 MFGE8 MGAT4A MGP MIA MIF MISFA MISO1 MLN MMP1 MMP10 MMP11 MMP12 MMP13 MMP16 MMP17 MMP19 MMP2 MMP20 MMP21 MMP24 MMP25 MMP26 MMP28 MMP3 MMP7 MMP8 MMP9 MMRN1 MMRN2 MPEG1 MSMB MSMP MST1 MSTN MTCL2 MUC1 MUC13 MUC16 MUC20 MUC4 MUC5AC MUC5B MUC6 MUC7 MUCL1 MXRA5 MXRA7 MYDGF MYOC MZB1 NAMPT NAPSA NAXE NBL1 NCAM1 NCAN NDNF NDP NECTIN1 NECTIN4 NELL1 NELL2 NENF NETO1 NGF NHLRC3 NICOL1 NID1 NID2 NMB NMI NMS NMU NODAL NOG NOTCH2NLA NOTCH2NLB NOTCH2NLC NOTUM NPB NPC2 NPFF NPIPB7 NPNT NPPA NPPB NPPC NPS NPTX1 NPTX2 NPVF NPW NPY NRCAM NRG1 NRG2 NRG3 NRG4 NRN1L NRP1 NRP2 NRTN NT5DC3 NTF3 NTF4 NTN1 NTN3 NTN4 NTN5 NTS NUCB1 NUCB2 NXPE3 NXPE4 NXPH1 NXPH2 NXPH3 NXPH4 OAF OBP2A OBP2B OC90 ODAPH OGN OIT3 OLFM1 OLFM2 OLFM3 OLFM4 OLFML1 OLFML2A OLFML2B OLFML3 OMD OOSP2 OOSP3 OOSP4A OOSP4B OPRPN OPTC ORM1 ORM2 OSM OSTN OTOA OTOG OTOGL OTOL1 OTOR OTOS OVCH1 OVCH2 OVGP1 OXT PAEP PAM PAMR1 PAPLN PAPPA PAPPA2 PATE1 PATE2 PATE3 PATE4 PCDH12 PCDHA1 PCDHA10 PCDHA6 PCOLCE PCOLCE2 PCSK1 PCSK1N PCSK2 PCSK5 PCSK6 PCSK9 PCYOX1L PDCD1LG2 PDGFA PDGFB PDGFC PDGFD PDGFRL PDYN PEBP4 PENK PF4 PF4V1 PGA3 PGA4 PGA5 PGC PGF PGLYRP1 PGLYRP2 PGLYRP3 PGLYRP4 PI15 PI16 PI3 PIBF1 PIGR PILRA PINLYP PIP PKDCC PLA1A PLA2G10 PLA2G12A PLA2G12B PLA2G1B PLA2G2A PLA2G2C PLA2G2D PLA2G2E PLA2G3 PLA2G5 PLA2G7 PLA2R1 PLAC1 PLAC9 PLAT PLAU PLG PLGLB1 PLGLB2 PLOD3 PLTP PM20D1 PMCH PNLIP PNLIPRP1 PNLIPRP3 PNOC PODN PODNL1 POMC PON1 PON2 PON3 POSTN PPBP PPIA PPIB PPY PRADC1 PRAP1 PRB1 PRB2 PRB3 PRB4 PRELP PRG2 PRG3 PRG4 PRH2 PRL PRLH PROC PROK1 PROK2 PROS1 PROZ PRR27 PRR4 PRSS1 PRSS12 PRSS16 PRSS2 PRSS22 PRSS23 PRSS27 PRSS3 PRSS33 PRSS35 PRSS36 PRSS37 PRSS38 PRSS48 PRSS51 PRSS53 PRSS54 PRSS57 PRSS58 PRSS8 PRTN3 PRXL2A PSAPL1 PSG1 PSG11 PSG2 PSG3 PSG4 PSG5 PSG6 PSG7 PSG8 PSG9 PSORS1C2 PSPN PTGDS PTH PTH2 PTHLH PTK7 PTN PTPRS PTPRZ1 PTX3 PTX4 PVR PXDN PYY PZP QPCT QRFP QSOX1 R3HDML RAET1G RARRES2 RBP3 RBP4 REG1A REG1B REG3A REG3G REG4 RELN REN RETN RETNLB RGMA RLN1 RLN2 RLN3 RNASE1 RNASE10 RNASE11 RNASE12 RNASE13 RNASE2 RNASE3 RNASE4 RNASE6 RNASE7 RNASE8 RNASE9 RNASET2 RNLS RNPEP RPTN RS1 RSPO1 RSPO2 RSPO3 RSPO4 RSPRY1 RTBDN S100A12 S100A13 S100A4 S100A7 S100A8 S100A9 SAA1 SAA2 SAA4 SBSN SBSPON SCG2 SCG3 SCG5 SCGB1A1 SCGB1C1 SCGB1C2 SCGB1D1 SCGB1D2 SCGB1D4 SCGB2A1 SCGB2A2 SCGB2B2 SCGB3A1 SCGB3A2 SCN1B SCPEP1 SCRG1 SCT SCUBE1 SCUBE2 SCUBE3 SDC1 SDC4 SECTM1 SELENOP SEMA3A SEMA3B SEMA3C SEMA3D SEMA3E SEMA3F SEMA3G SEMG1 SEMG2 SERPINA1 SERPINA10 SERPINA11 SERPINA12 SERPINA3 SERPINA4 SERPINA5 SERPINA6 SERPINA7 SERPINA9 SERPINB1 SERPINC1 SERPIND1 SERPINE1 SERPINE2 SERPINE3 SERPINF1 SERPINF2 SERPING1 SERPINI1 SERPINI2 SFN SFRP1 SFRP2 SFRP4 SFRP5 SFTA2 SFTPA1 SFTPA2 SFTPB SFTPC SFTPD SHBG SHE SIGLEC6 SIRPD SLAMF1 SLIT1 SLIT2 SLIT3 SLITRK1 SLPI SLURP1 SLURP2 SMIM20 SMIM31 SMOC1 SMOC2 SMPD1 SMPDL3A SMPDL3B SMR3A SMR3B SNED1 SOD3 SOFU1 SORL1 SOST SOSTDC1 SPACA3 SPACA5 SPACA5B SPACA7 SPAG11A SPAG11B SPARC SPARCL1 SPATA20 SPESP1 SPINK1 SPINK13 SPINK14 SPINK2 SPINK4 SPINK5 SPINK6 SPINK7 SPINK8 SPINK9 SPINT1 SPINT3 SPINT4 SPMIP8 SPOCK1 SPOCK2 SPOCK3 SPON1 SPON2 SPP1 SPP2 SPX SRGN SRPX SRPX2 SSC4D SSC5D SST ST6GAL1 STATH STC1 STC2 SVBP TAC1 TAC3 TAC4 TAFA1 TAFA3 TAFA4 TAFA5 TBL2 TCN1 TCN2 TECTA TECTB TEK TEX101 TF TFF1 TFF2 TFF3 TFPI TFPI2 TFRC TG TGFA TGFB1 TGFB2 TGFB3 TGFBI TGFBR3 TGM2 THBS1 THBS2 THBS3 THBS4 THEM6 THNSL2 THPO THSD4 THSD7A TIMP1 TIMP2 TIMP3 TIMP4 TINAG TINAGL1 TLL1 TLL2 TMEFF2 TMPRSS11E TMPRSS2 TMPRSS4 TNC TNF TNFAIP6 TNFRSF11B TNFRSF18 TNFRSF1A TNFRSF1B TNFRSF25 TNFRSF6B TNFSF10 TNFSF11 TNFSF12 TNFSF13 TNFSF13B TNFSF14 TNFSF15 TNN TNR TNXB TOR2A TPSAB1 TPSB2 TREM1 TREM2 TREML4 TRH TSHB TSKU TSLP TSPEAR TTC9B TTR TUFT1 TULP2 TWSG1 TXNDC16 UCMA UCN UCN2 UCN3 ULBP2 UMOD UTS2 UTS2B VASH1 VASH2 VASN VCAN VEGFA VEGFB VEGFC VEGFD VGF VIP VIT VMO1 VSTM1 VSTM2A VSTM2L VSTM4 VTN VWA1 VWA2 VWA3A VWA5B1 VWA7 VWC2 VWC2L VWCE VWDE VWF WDR25 WFDC1 WFDC10A WFDC10B WFDC11 WFDC12 WFDC13 WFDC2 WFDC3 WFDC5 WFDC6 WFDC8 WFDC9 WFIKKN1 WFIKKN2 WIF1 WNT1 WNT10A WNT10B WNT11 WNT16 WNT2 WNT2B WNT3 WNT3A WNT4 WNT5A WNT5B WNT6 WNT7A WNT7B WNT8A WNT8B WNT9A WNT9B XCL1 XCL2 XYLT1 XYLT2 ZBED3 ZG16 ZG16B ZP1 ZP2 ZP3 ZP4 ZPBP ZPBP2
Column: 40001_2024_2120_MOESM2_ESM.xlsx-HPA-A1BG

Genes (1200): A1CF A2M ABCA12 ABCA7 ABCG8 ABI3 ACAP1 ACKR1 ACOT12 ACOT4 ACOT6 ACSBG2 ACSL6 ACTB ACTG1 ACTN1 ADA2 ADAM12 ADAM19 ADAMTS10 ADAMTS17 ADAMTS3 ADAMTS4 ADCY10 ADCY7 ADGRB2 ADGRE2 ADGRG2 ADGRV1 ADH6 ADRA2A ADRA2C ADSS1 AEBP1 AFF2 AFP AGAP2 AGMO AGXT AIM2 AJM1 AK9 AKAP12 AKNA ALB ALDH1A3 ALKBH4 ALLC ALOX5 ALPL ANGPTL3 ANKFN1 ANKRD13D ANKRD34B ANKS1B ANLN ANO5 AOAH APCDD1 APOBEC3C APOBEC3G APOBR APOC3 APOH APOL1 APOM AQP1 AQP6 AQP7B ARF3 ARHGAP22 ARHGAP30 ARHGAP4 ARHGAP40 ARHGAP45 ARHGAP8 ARHGAP9 ARHGEF18 ARHGEF4 ARID5A ARL4C ARPC1B ARPP21 ARRDC2 ARRDC5 ARSF ARSI ASAH2 ASB15 ASB9 ASPHD1 ASPHD2 ATF3 ATP2A3 ATP6V1G3 ATP8B3 AXDND1 B3GNT4 BATF3 BBC3 BBLN BCL11A BCL11B BCL2L15 BCL3 BGN BICDL2 BIN2 BLK BMAL2 BORCS8 BRIP1 BRSK1 BTBD19 BTG2 BTK BTLA BUB1 C10orf67 C11orf65 C16orf96 C1QA C1QB C1QC C1QTNF1 C1QTNF7 C1R C1RL C1S C2 C2orf72 C3 C3AR1 C6orf132 C7 C9 CA10 CACNA1E CACNB2 CALCR CALML3 CAMK2A CAMK2B CAMK4 CAPN13 CAPN6 CAPZA3 CARD11 CARD9 CARMIL2 CATSPERE CAVIN3 CBFA2T3 CBLN3 CBX2 CBX6 CCDC138 CCDC150 CCDC73 CCDC88B CCL19 CCL2 CCL21 CCL28 CCL4 CCL5 CCL8 CCN1 CCN2 CCN3 CCNB2 CCND2 CCNO CCR2 CCR4 CCR5 CCR7 CD101 CD14 CD163 CD180 CD1C CD1D CD1E CD2 CD209 CD247 CD27 CD28 CD300A CD300C CD300LF CD302 CD33 CD37 CD3D CD3E CD3G CD4 CD40LG CD48 CD5 CD52 CD53 CD6 CD69 CD72 CD74 CD79A CD84 CD86 CD8A CD96 CDC25B CDC42EP1 CDH11 CDH24 CDH6 CDHR3 CDKN1A CDNF CDT1 CEACAM21 CEBPD CEL CEMIP CENPF CENPN CES3 CFB CFHR1 CFL2 CFP CGAS CH25H CHAD CHPF CHST1 CHST7 CHURC1 CIITA CIMAP1B CLCF1 CLDN1 CLDN3 CLDN4 CLEC10A CLEC12A CLEC4E CLEC7A CLIC6 CLRN3 CLU CMTM3 CNDP1 CNTNAP2 COL10A1 COL14A1 COL15A1 COL16A1 COL17A1 COL19A1 COL1A1 COL3A1 COL4A2 COL7A1 COL8A1 COL8A2 COLEC11 COMP CORO1A COXFA4L2 CP CPA3 CPAMD8 CPNE4 CPNE6 CPNE7 CPXM1 CRABP1 CRACD CRACR2A CRAMP1 CRB1 CREB5 CRISPLD2 CRLF1 CRYBB3 CRYM CSF1 CSF1R CSF2RB CSF3R CSMD1 CSMD3 CST7 CSTA CTH CTHRC1 CTNNA3 CTSD CTSS CTSV CTSW CTXN3 CWH43 CXCL1 CXCL16 CYP2B6 CYP2C8 CYP2J2 CYP3A4 CYP3A7 CYP4Z1 CYTH4 DAPP1 DCAF8 DDIT4 DDX17 DDX25 DDX39B DEF6 DENND1C DEPDC1B DEPDC4 DEPDC7 DEPP1 DERL3 DGKA DGKB DHDH DLGAP1 DLGAP5 DNAH10 DNAJC12 DOC2A DOCK2 DOK1 DOK2 DOK3 DPEP2 DRICH1 DRP2 DTHD1 DUSP18 DUSP26 DUSP8 E2F7 EAF2 EBI3 EDA2R EEF1A1 EGF EGR1 EGR2 EGR3 EHBP1L1 ELF3 ELMOD1 EMILIN1 EMILIN2 ENPP6 EOMES EPHA3 EPHB2 ESR2 ETNPPL ETV4 ETV7 EVI2B EVL EYA2 F11 F2RL2 F2RL3 FAIM2 FAM167B FAM171A2 FAM186B FAM194C FAM217A FAM227B FAM78A FANCA FAP FBLIM1 FBXO41 FCER1A FCER1G FCGR1A FCGR2A FCGR2B FCHO1 FCMR FCN1 FCN3 FCRL1 FCRL2 FCRL3 FCRL5 FCRL6 FER1L6 FERMT1 FERMT3 FES FGD2 FGF9 FGR FHL2 FIBIN FJX1 FLNA FMNL1 FMO5 FN1 FNDC5 FOLH1 FOLR2 FOSL2 FOXP3 FPR3 FRMD7 FSTL3 FTCDNL1 FTH1 FTL FXYD5 FYB1 FZD2 GABRA4 GABRB1 GABRE GAD1 GADL1 GAL3ST2 GAL3ST4 GALNT5 GALNT6 GAPT GARIN2 GAS2 GAS7 GBP5 GCH1 GCNT3 GDF15 GFI1 GGACT GGH GHR GIPC2 GIPR GJC3 GK GLI1 GLIPR1 GLIPR2 GLMN GLUD2 GMIP GNA15 GOLGA8B GPAT2 GPAT3 GPHA2 GPR132 GPR141 GPR173 GPR174 GPR183 GPRC6A GPSM3 GPT GRAMD1B GRAP2 GRIK4 GRM1 GSN GYPA GZMA GZMH GZMK H1-3 H1-5 H2AC11 H2BC9 H4C13 HAO1 HAPLN3 HAS2 HAVCR1 HCK HCN2 HCST HDC HELZ2 HEYL HJURP HK3 HLA-A HLA-B HLA-DMB HLA-DOA HLA-DPA1 HLA-DPB1 HLA-DQA1 HLA-DQB1 HLA-DRB1 HNF4G HOPX HOXA1 HOXB9 HPGD HPGDS HRG HS3ST1 HSD17B3 HSH2D HSPA6 ICAM1 IDNK IDO2 IFI6 IFITM3 IFNE IGDCC4 IGFBP5 IGFBP7 IGSF6 IHH IKBKE IKBKG IKZF1 IKZF3 IL10RA IL12RB1 IL18RAP IL27RA IL2RB IL2RG IL32 IL34 IL4I1 IL7R INHBA INPP5D INSC INSRR IQGAP3 IQSEC3 IRF4 IRF7 IRF8 IRF9 IRX3 ISG20 ISLR ITGA4 ITGAL ITGAM ITGAX ITGB2 ITGB6 ITGBL1 ITK ITPRIP ITPRIPL1 ITPRIPL2 JAK3 JAKMIP1 JAML JCHAIN JPH1 JUN JUNB KCNA3 KCND1 KCNH8 KCNK10 KCNK6 KCNN4 KCTD12 KCTD16 KIF21B KIF26B KIFC1 KLKB1 KLRB1 KLRF1 KMO KRT80 KYNU LAIR1 LAMC2 LAMP3 LAPTM5 LAT2 LAX1 LBP LCK LCP1 LDHC LDLRAD2 LDLRAD4 LEKR1 LENG8 LGALS4 LGSN LHCGR LHFPL2 LHFPL6 LHX6 LILRA1 LILRA2 LILRA6 LILRB1 LILRB3 LILRB4 LILRB5 LIMD2 LINGO4 LIPG LIX1 LOXL1 LOXL3 LPA LPAR1 LPAR2 LPAR5 LRATD1 LRFN4 LRP1B LRRC19 LRRC25 LRRC39 LRRC56 LRRC66 LRRK1 LRRN4 LRTM3 LSP1 LST1 LTB LTB4R LTF LUM LY9 LYL1 LYZ MAFG MAJIN MAP3K11 MAP4K1 MAPT MARCHF1 MARCKS MARCKSL1 MARVELD1 MATK MBD6 MDK MEFV MEGF10 MEGF11 MEGF6 MEI1 MEX3A MEX3B MFAP4 MFSD2A MGAM MGAM2 MGP MICALL2 MILR1 MKI67 MMP11 MMP12 MMP14 MMP19 MMP7 MMP9 MNDA MOGAT1 MOXD1 MPEG1 MRC2 MRO MS4A1 MS4A2 MS4A4A MS4A4E MS4A6A MS4A7 MSMO1 MSR1 MSTN MT-CO1 MT-CO3 MT-ND4 MT-ND5 MTMR7 MTNR1A MTTP MUC6 MYADM MYBL2 MYC MYCL MYCN MYH7B MYL3 MYO1F MYO1G MYO7A MYOM2 MYOZ2 MYRF MZB1 NAGS NAIP NBPF10 NBPF15 NCAPG NCAPH NCF1 NCF2 NCF4 NCKAP1L NDNF NDST3 NDUFC2 NECAB2 NEFH NEFM NELL1 NELL2 NEU4 NEURL3 NFAM1 NFATC2 NFATC4 NFKBID NFKBIE NFKBIZ NHSL3 NIBAN3 NKAIN4 NKD1 NKD2 NLRC3 NLRC4 NLRC5 NLRP12 NLRP14 NLRP3 NNMT NOD2 NOL4 NPDC1 NPIPA1 NPIPA5 NPIPB11 NPIPB13 NPIPB2 NPIPB3 NPIPB4 NPIPB5 NPTXR NR1I3 NRROS NRXN1 NT5E NTM NTNG2 NTRK1 NUDT1 NUDT3 NUGGC NUPR1 OCA2 OLFML2B OLR1 OR2T10 OR2T35 OSBPL6 OSCAR P2RY10 PAMR1 PAPPA PAQR4 PAQR8 PARP15 PARVG PATL2 PAX5 PAX8 PCOLCE PDE1B PDLIM7 PDSS1 PDZD7 PECAM1 PEX7 PFKFB1 PGGHG PHACTR3 PHLDA3 PIGR PIK3CG PIK3R5 PIK3R6 PILRB PIM2 PKLR PLAAT2 PLAUR PLCB2 PLCD4 PLCZ1 PLD4 PLEK PLEKHA4 PLEKHD1 PLEKHN1 PLEKHO1 PLEKHO2 PLK3 PLPP4 PLPPR4 PLXDC1 PM20D1 PNMA2 PNPLA1 PNPLA3 POF1B PON3 POU2AF1 POU2F2 PPM1E PPM1N PPP1R18 PRAM1 PRDM7 PRDM8 PRELP PRF1 PRKCB PRLR PROB1 PRODH PROM1 PROSER2 PRSS36 PSMB10 PSORS1C1 PSTPIP1 PTCHD4 PTGDR PTGES PTGFR PTGIR PTGS1 PTPN20 PTPN22 PTPN7 PTPRE PTPRO PTPRZ1 PXDNL PYCARD PYGO2 PYHIN1 QPCT RAC2 RAET1E RALYL RAMP1 RARRES1 RASAL1 RASAL3 RASD1 RASGRP4 RASSF1 RASSF2 RBM20 RDH12 RELB RELT REM1 RGS1 RGS19 RGS6 RGS7 RHBDF2 RHEX RHOG RHOH RIDA RIMS2 RINL RIPK3 RNASE6 RNASET2 RNF182 RNF212B RNF24 RNF44 ROR2 ROS1 RPL12 RPL13 RPL18A RPL28 RPL32 RPL37 RPL37A RPLP1 RPS2 RPS27 RPS8 RTN1 RUBCNL RUNDC3B RUNX1 RUNX3 S1PR3 S1PR4 SACK1D SAMD11 SAMD3 SAMSN1 SASH3 SBSPON SCARA3 SCEL SCIMP SCML4 SCN11A SCN7A SCN9A SDC3 SECTM1 SELE SELL SELPLG SEMA6B SEPTIN1 SERPINA10 SERPINA4 SERPINA6 SERPINB8 SERPINC1 SERPINE1 SERPINI1 SFRP1 SGCA SH2B3 SH2D1A SH2D2A SH2D3A SH3BGR SH3BGRL3 SH3BP1 SH3GL2 SHANK1 SHBG SHISAL2A SHOC1 SIGLEC1 SIGLEC10 SIGLEC11 SIGLEC6 SIGLEC7 SIGLEC9 SIPA1 SIRAL2 SIRPB2 SIRPG SLA SLA2 SLAMF1 SLAMF6 SLAMF7 SLAMF8 SLC10A2 SLC10A5 SLC11A1 SLC14A1 SLC14A2 SLC15A3 SLC16A10 SLC17A4 SLC18A2 SLC19A3 SLC1A3 SLC22A13 SLC22A14 SLC22A24 SLC22A4 SLC23A1 SLC24A4 SLC25A48 SLC26A4 SLC28A2 SLC2A5 SLC2A6 SLC34A3 SLC37A2 SLC38A3 SLC38A5 SLC43A3 SLC51A SLC5A11 SLC6A17 SLC6A2 SLC7A13 SLCO2B1 SLFN12L SLIT2 SLPI SMLR1 SMOX SMPDL3A SNN SNTG1 SNX20 SOAT2 SOCS3 SORCS1 SOX4 SP140 SPACA6 SPHK1 SPI1 SPMIP6 SPN SPNS1 SPON1 SPON2 SPSB1 SPTB SRCIN1 SRPX2 SRRM2 SRRM4 SSBP4 ST6GALNAC3 ST8SIA1 STAB1 STEAP1 STEAP4 SULT1B1 SUSD2 SYCP2 SYCP2L SYNGR3 SYT16 SYTL1 TAC1 TAGAP TAGLN TAPBP TASL TBC1D10C TBX21 TCF19 TCF7 TCIRG1 TESC TESPA1 TEX29 TFPI2 TGFB1 TGFB2 TGFBI TGM1 TGM2 THBS2 THEMIS THEMIS2 TIMP1 TIMP2 TIMP3 TINAG TIPE2 TLDC2 TLL2 TLR10 TLR7 TLR8 TM4SF5 TMC6 TMC8 TMEM132A TMEM140 TMEM154 TMEM178B TMEM207 TMEM232 TMEM255A TMEM273 TMEM52 TMEM54 TMEM59L TMIGD1 TMPRSS4 TMSB10 TMSB4X TNC TNF TNFAIP2 TNFRSF12A TNFRSF1B TNFRSF25 TNFRSF4 TNFSF8 TNS4 TOP2A TPBG TPM4 TPT1 TRAF3IP3 TRAT1 TREH TREM2 TRIM29 TRIM46 TRIM50 TRIM56 TRIP13 TROAP TRPC7 TRPM1 TRPM2 TRPM6 TSHZ2 TSHZ3 TSPAN2 TSPAN32 TTC36 TTPA TUBAL3 TYMP TYRP1 UBASH3A UHRF1 UNC13C UPP2 USH2A USP6 VASH1 VASH2 VAV1 VCAN VENTX VIL1 VIM VSIG4 VWA1 VWA2 VWCE WAS WDR49 WDR86 WFDC2 WNT10A WNT4 WNT5A WT1 XCR1 XKR9 XYLT1 YBX2 YJEFN3 ZAP70 ZBBX ZBED11 ZBED3 ZBP1 ZBTB46 ZCCHC24 ZDHHC11B ZFP36 ZFP36L1 ZFTA ZMYND15 ZNF233 ZNF316 ZNF385A ZNF404 ZNF497 ZNF534 ZNF556 ZNF580 ZNF8 ZNF831 ZNF99 ZYG11A ZYX
Column: 40001_2024_2120_MOESM3_ESM.xlsx-Supplementary_Data_S2-Gene_symbol

Genes (160): A2M ADA2 ADAMTS3 ADAMTS4 AEBP1 AFP ALB ANGPTL3 APOC3 APOH APOL1 APOM ARSF BGN C1QA C1QB C1QC C1QTNF1 C1RL C1S C2 C3 C7 C9 CBLN3 CCL19 CCL2 CCL21 CCL28 CCL4 CCL5 CCL8 CCN2 CD14 CD40LG CDNF CEL CFB CFHR1 CFP CHAD CLCF1 CLU COL10A1 COL14A1 COL15A1 COL16A1 COL17A1 COL19A1 COL1A1 COL3A1 COL4A2 COL7A1 COL8A1 COL8A2 COLEC11 COMP CP CPA3 CPAMD8 CPXM1 CRISPLD2 CRLF1 CSF1 CST7 CTHRC1 CTSD CXCL1 CXCL16 EBI3 EMILIN1 F11 FAP FCN1 FCN3 FGF9 FN1 FSTL3 GDF15 GHR GPHA2 GSN HAPLN3 HRG IFNE IGFBP5 IGFBP7 IHH IL32 IL34 INHBA ISLR JCHAIN KLKB1 LAMC2 LBP LIPG LOXL1 LOXL3 LPA LTF LUM LYZ MFAP4 MGP MMP12 MMP19 MMP7 MMP9 MSTN MUC6 NDNF OLFML2B PAPPA PCOLCE PIGR PON3 PRELP QPCT RNASE6 RNASET2 SECTM1 SERPINA10 SERPINA4 SERPINA6 SERPINC1 SERPINE1 SERPINI1 SFRP1 SHBG SLAMF1 SLIT2 SLPI SMPDL3A SPON1 SPON2 SRPX2 TAC1 TFPI2 TGFB1 TGFB2 TGFBI TGM2 TIMP1 TIMP2 TIMP3 TINAG TLL2 TMPRSS4 TNC TNF VASH1 VCAN VWA1 VWA2 WFDC2 WNT4 WNT5A XYLT1 ZBED3
Column: 40001_2024_2120_MOESM4_ESM.xlsx-Supplementary_Data_S3-Gene_symbol

Paper: PMC11515200
